Gene lists read by software from the paper's tables and supplementary files (Rummagene). Names were converted to human gene symbols, whatever the organism studied; row order is not kept.

Genes (8): ATF4, ATF6, EIF2AK3, ERN1, MBP, MOG, PLP1, RPS18
Column: ijms-26-08668.nxml-Table_3-Gene

Paper: PMC12428991
